Paper: PMC5068240
Source: Rummagene, which extracts columns of genes from supplementary tables. Genes are given as human symbols even where the study used another organism, and not in the table's order.

Column: JEM_20160579_TableS1.xlsx-RLTPR_interactors-Unnamed_3
Caption: Supplemental Table (Excel file)
Genes (14): CAPZB, CARMIL2, CD28, CD8B, CNOT1, DDX3X, DOCK8, FYB1, GRAP2, GRB2, PTPRC, PTPRF, SIT1, VAV1
